Paper: PMC13675371
Source: Rummagene, which extracts columns of genes from supplementary tables. Genes are given as human symbols even where the study used another organism, and not in the table's order.

Column: v1.xml-Table_2-Genes; v1.xml-Table_3-Genes
Genes (8): BST1, FAM171A2, FGF20, KRTCAP2, LRRK2, TIRAP, TRAF5, VCAM1

Column: v1.xml-Table_5-Genes
Genes (5): BIRC3, LAT, LY96, SPTSSB, TNFSF13B

Column: v1.xml-Table_6-Genes
Genes (14): ATP1A3, BMERB1, CCS, ERBB4, FAM120AOS, FNIP2, HLA-B, HLA-DQA1, HSPE1-MOB4, KCNG2, MOB4, SLC44A4, SPPL3, TOPAZ1

Column: v1.xml-Table_7-Genes
Genes (14): CIMIP7, COP1, DRD2, FNIP2, HIVEP2, KIF15, LST1, OR12D3, OTX2, SCYL1, SLC30A9, SPPL3, TAOK3, WHR1
